Source: Rummagene, which extracts columns of genes from supplementary tables. Genes are given as human symbols even where the study used another organism, and not in the table's order.

Genes (33): IL6, PJVK, PLCG1, CASP3, CASP5, CASP6, CASP9, CASP4, CASP1, NLRP3, PYCARD, TNF, ELANE, PRKACA, NOD1, SCAF11, CASP8, AIM2, NOD2, NLRP6, TIRAP, NLRP2, GSDMA, NLRP1, GPX4, NLRP7, NLRC4, GSDME, GSDMD, IL18, IL1B, GSDMC, GSDMB
Column: JCMM-26-1579-s002.xlsx-Sheet1-Univariate_Cox_regression_analysis_of_the_prognostic_value_of_PRGs_in_GBM; JCMM-26-1579-s001.xlsx-Sheet1-List_of_PRGs
Caption: 33 PAGs was first assessed in the TCGA cohort using univariate Cox regression (Table **S4**)  Tab S4  Click here for additional data file

Paper: PMC8899201
